Paper: PMC11985905
Gene lists read by software from the paper's tables and supplementary files (Rummagene). Names were converted to human gene symbols, whatever the organism studied; row order is not kept.

Column: 41467_2025_57870_MOESM4_ESM.xlsx-Fig_2c-Left_panel
Genes (34): IL1A IL1B CCR2 CD86 CCL20 CXCL1 TNFRSF1B CCR1 IL12A CCL22 CXCL10 CCL4 CSF1 PTAFR CXCL8 IL1RN FPR1 ICAM1 CCL3 IL6 CCR5 TNF CSF3 PTGS2 CCL5 CSF2 CXCL2 FCER2 IL10 IL10RA CCL2 CD80 CCL19 IL12B

Column: 41467_2025_57870_MOESM4_ESM.xlsx-Fig_6c-Unnamed_0
Genes (15): DUSP10 HLA-DRB1 HLA-G VSIR IL2 IL2RG IFNG HLA-DRA LGALS9 CR1 FOXP3 IL4I1 SOCS1 LILRB2 LILRB4

Column: 41467_2025_57870_MOESM4_ESM.xlsx-Fig_8c-Positive_Regulation_of_T_cell_Proliferation
Genes (16): TGFBR2 XCL1 PTPRC IL18 PRKCQ JAK2 CARD11 LGALS9 ZAP70 SYK CD28 TNFSF4 PTPN22 CD55 CCR2 CD3E

Column: 41467_2025_57870_MOESM4_ESM.xlsx-Fig_8c-NK_cell-mediated_immunity
Genes (38): KLRC3 CLEC12B IL18RAP KLRB1 PIK3R6 HLA-G VAV1 PLEKHM2 RASGRP1 LILRB1 CORO1A NKG7 PTPN6 CD96 KLRK1 SH2D1A CADM1 SERPINB9 CLNK STAT5B KLRC1 CD2 IL12A HAVCR2 FCGR3A KLRD1 KLRC2 GZMB KIF5B CD226 LGALS9 LYST VAMP2 UNC13D NCR1 CRTAM IL18 KIR3DL1

Column: 41467_2025_57870_MOESM4_ESM.xlsx-Fig_8c-Monocyte_chemotaxis
Genes (24): CCL7 CCL11 CCL3 ANO6 FPR2 CCL5 FLT1 CCL19 IL6R CXCL12 CCR1 PDGFB LYN XCL1 CCL21 CCN3 NBL1 CXCL17 SLIT2 CCL1 CCL4 DUSP1 CCR2 CCL24

Column: 41467_2025_57870_MOESM4_ESM.xlsx-Fig_8c-Positive_Regulation_of_TNF_signaling
Genes (6): CASP1 CASP4 LAPTM5 HSPA1A PRKN HSPA1B

Column: 41467_2025_57870_MOESM4_ESM.xlsx-Fig_8c-Positive_Regulation_of_IL12_Production
Genes (24): IRF8 SYK IL16 TLR4 PLCG2 HLA-G TLR3 CLEC7A IDO1 IRF5 CD36 SCIMP PLCB1 CD40 TNFSF4 NOD2 IFNG MDK CCL19 LGALS9 LAPTM5 IRF1 CD40LG AGER

Column: 41467_2025_57870_MOESM4_ESM.xlsx-Fig_8c-Phagocytosis
Genes (92): CLEC7A IFNG MYO1G APPL1 RAB5A CD300LF PIP5K1C CD36 PTPRJ PTPRC PTK2 ANO6 SLC11A1 IL15RA PLD2 FCER1G RARA ELMO1 ARHGAP25 P2RX7 ITGB2 STAP1 FGR LYST GATA2 DNM2 UNC13D ITGAL DOCK2 FYN LEPR TYROBP PYCARD GULP1 IL2RG ITGB1 LBP IRF8 SOD1 C3 ELMO2 TLR4 ALOX15 C4B VAV1 VAV3 C4A DYSF IL15 RAB11FIP2 PLCG2 COLEC12 MERTK NR1H3 CCR2 ATG3 LYN PLA2G6 PEAR1 ADORA2A VPS33B C2 CDC42 HCK SNX3 XKR4 CD93 FPR2 TGM2 HAVCR1 BIN2 CORO1A ICAM5 PIK3CA ARHGAP12 SPON2 AXL GAS6 GSN NOD2 PIKFYVE ADIPOQ TNF MYH9 LRP1 CD302 PRKCE PRKCD SYK PLPP4 SRPX YES1

Column: 41467_2025_57870_MOESM4_ESM.xlsx-Fig_8c-Macrophage_Activation
Genes (42): TLR3 CCL3 TYROBP MAPT LRRK2 DYSF PJA2 STK39 HAVCR2 JAK2 TNIP2 PLCG2 AGER APP FOXP1 NMI ITGB2 SNCA CEBPA CTSC CD93 STAP1 NR1H3 HAMP CD200 TMEM229B SYK TLR6 CLU ADGRF5 IL4R IFNG NR1D1 RORA IFI35 TNF PTPRC IFNGR1 FCGR3A PRKCE SUCNR1 SHPK

Column: 41467_2025_57870_MOESM4_ESM.xlsx-Fig_8c-Cell_Killing
Genes (66): IFNG VAMP2 LGALS9 SERPINB9 GZMB SCNN1B C3 KLRB1 IL18 KLRK1 C5 SYK HAMP ICAM1 STAP1 VAV1 KLRC1 HMGN2 PF4 UNC13D IL12A PLEKHM2 RASGRP1 LYST CD2 PTPRC TYROBP CADM1 SH2D1A C7 IL18RAP CD226 HAVCR2 PTPN6 CFH NKG7 CTSC CR1L HLA-G APOL1 CD55 XCL1 MAPK8 PRF1 NCR1 TREM1 PPP3CB EMP2 LILRB1 AGER EBAG9 KIR3DL1 C9 GZMM P2RX7 PIK3R6 KLRC2 FCGR3A GBP5 KLRC3 KLRD1 CLEC12B CORO1A MICB GZMA STX7

Column: 41467_2025_57870_MOESM4_ESM.xlsx-Fig_8c-DNA-templated_DNA_Replication
Genes (84): PRIM1 ORC1 WRNIP1 WDR18 WDHD1 GINS1 FEN1 LIG3 CDC7 RAD51 MCM5 NUCKS1 DSCC1 CAMSAP3 MMS22L POLE RECQL4 TICRR MCM7 RFC2 EME1 TWNK PRIM2 ATAD5 CCNE2 POLE2 DONSON POLA1 TRAIP GEN1 PCNA MCM10 POLD1 GINS3 TIPIN SSBP1 RFC5 MCM6 MCM2 CARM1 MCM4 MCM3 HMGA1 CDC45 ORC6 ZRANB3 WIZ ETAA1 EXD2 BRCA1 GMNN MGME1 ZPR1 CHTF18 FAM111A GINS2 FANCM POLQ BRCA2 PRIMPOL ALYREF LRWD1 GINS4 CDT1 POLD2 RFC3 TIMELESS FBXO5 MCM8 BLM E2F8 CDC6 PNKP E2F7 ORC5 CCNE1 LIG1 POLE3 MRE11 POLA2 RFC4 CDC34 DBF4 BARD1

Column: 41467_2025_57870_MOESM4_ESM.xlsx-Fig_8c-Cell_Cycle_Checkpoint_Signaling
Genes (70): ORC1 TTK CCNB1 CHFR BRCA2 USP44 XRCC3 H2AX BUB1B INCENP PRPF19 E2F1 MSH2 MBTPS2 BRIP1 CDC20 KNTC1 FANCD2 TIMELESS CDC6 CENPF MDC1 PLK1 ABRAXAS1 DTL PIDD1 ANAPC15 CHEK2 NAE1 BUB1 BARD1 EME1 RPA2 ETAA1 RAD1 TIPIN CDC45 DONSON INTS3 GTSE1 SPC24 RAD51 GEN1 SPDL1 CDCA8 CDT1 BRCA1 CHEK1 MRE11 TICRR MAD2L1 NDC80 DOT1L CCND1 BUB3 BRSK1 NSUN2 RHNO1 SPC25 ZWILCH THOC5 NUF2 TRIP13 TP53 CAMSAP3 CDK1 BLM FZR1 KNL1 NABP2

Column: 41467_2025_57870_MOESM4_ESM.xlsx-Supp_Fig_1d-Unnamed_0
Genes (8): IL15 TNF CCL22 IL10 IL6 CXCL11 CCL2 CCL1
